Gene lists read by software from the paper's tables and supplementary files (Rummagene). Names were converted to human gene symbols, whatever the organism studied; row order is not kept.

Genes (952): ABCB7, ABCD1, ABHD10, ABI3, ACADVL, ACER3, ACLY, ACOT9, ACP2, ACP3, ACVR1B, ADA2, ADAM15, ADAM9, ADAMTSL4, ADAP1, ADAP2, ADCY7, ADGRE1, ADGRE2, ADISSP, ADO, AGO1, AGPAT2, AGPAT3, AGPS, AGTRAP, AHCY, AHNAK, AHR, AIF1, AIFM1, AIMP2, AK2, AKR1A1, ALDH1A1, ALDH2, ALDH3A2, ALDH3B1, ALG3, ALYREF, ANG, ANKFY1, ANKRD50, ANXA1, ANXA2, ANXA4, ANXA5, AP1AR, AP1B1, AP1S2, AP2S1, APLP2, APOOL, APP, ARHGAP17, ARHGEF10L, ARHGEF11, ARL8B, ARMH3, ARPIN, ARRB1, ARRDC4, ARSD, ASGR1, ASGR2, ASRGL1, ATF5, ATG3, ATG4C, ATG7, ATL3, ATP13A1, ATP13A2, ATP13A3, ATP1B3, ATP2A2, ATP5F1A, ATP5F1B, ATP5F1C, ATPAF2, ATRN, AZI2, BATF3, BCAT1, BCKDK, BCL2L13, BID, BLTP2, BLVRA, BLVRB, BMP2K, BMPR2, BOP1, BPNT2, BRI3, BRI3BP, BST2, BTAF1, BTK, C19orf38, C1orf162, C2CD2L, C3AR1, C4orf33, C9orf72, CACNA2D3, CACNA2D4, CALHM2, CALHM6, CALU, CAMK1, CANX, CAPG, CAPN2, CAPNS1, CARD9, CARM1, CASP1, CASP7, CAST, CATSPER1, CBFA2T3, CBR1, CCDC149, CCDC50, CCDC6, CCDC69, CCDC88A, CCNY, CCR1, CCR2, CD14, CD163, CD1D, CD300C, CD300E, CD300LB, CD300LF, CD302, CD33, CD36, CD4, CD44, CD68, CD86, CDH23, CDK5, CDKN1C, CEBPA, CEBPG, CENPB, CEP152, CEP170, CERS6, CES1, CES2, CFD, CFP, CGAS, CHML, CHN2, CHP1, CIDEB, CIITA, CIMAP1B, CITED2, CLASP2, CLCN7, CLEC11A, CLEC12A, CLEC4A, CLEC7A, CLIC4, CLIP4, CLMN, CLN6, CLTA, CNDP2, CNIH1, CNP, CNTLN, COLGALT1, COMMD9, COMT, COPA, COPRS, COQ2, COTL1, COX5A, CPM, CPNE8, CPOX, CPT1A, CPVL, CREBL2, CREG1, CRIP1, CRLS1, CRTAP, CRYBG3, CS, CSE1L, CSF1R, CST3, CSTA, CTNNA1, CTNND1, CTSB, CTSD, CTSH, CTSL, CTSO, CTSS, CTSZ, CUX1, CXCL16, CYBB, CYBRD1, CYC1, CYFIP1, CYP1B1, CYP27A1, CYRIA, DAGLB, DAPK1, DDAH2, DDI2, DDX21, DELE1, DENND1A, DENND6B, DHRS4, DHRS4L2, DHX57, DIAPH2, DIPK2A, DMXL2, DNAAF9, DNAJC10, DNAJC13, DNAJC7, DNASE1L1, DPAGT1, DPYD, DPYSL2, DRAM1, DSE, DST, DUSP23, DUSP3, DUSP6, DUSP7, DYNC1H1, ECI1, ECPAS, EEIG2, EFTUD2, EHBP1L1, EHD4, EIF2AK4, EIF3A, EIF3B, EIF3L, EIF4A1, EIF4E2, EIF4EBP1, EIF4G1, ELOA, EMILIN2, ENG, ENGASE, ENO1, ENTPD6, EPB41L3, ERC1, ERCC1, ERGIC3, ERLIN2, ESD, ESRRA, ETHE1, EVI5, EXT1, FAAP100, FABP5, FADS1, FAM135A, FAM13A, FAM20B, FAM20C, FAM241A, FBP1, FCER1G, FCGR1A, FCGRT, FCN1, FEM1B, FES, FGD2, FGD6, FGL2, FGR, FHOD1, FIG4, FKBP15, FLT3, FMN1, FNIP2, FOLR3, FTL, FUCA1, FUCA2, FUOM, FZD1, FZD2, G6PC3, GAA, GALK1, GALNT2, GALNT6, GAPDH, GAS7, GASK1B, GATAD1, GBGT1, GCH1, GCLC, GCNT2, GDI2, GIMAP8, GLB1, GLIPR1, GLMP, GLUD1, GM2A, GMPPA, GNA15, GNB4, GNPDA1, GNS, GOLIM4, GOLM1, GPBAR1, GPD2, GPI, GPR137B, GPS1, GRAMD4, GRINA, GRK3, GRN, GRSF1, GSS, GSTP1, GSTZ1, GUSB, HACD2, HADHA, HADHB, HAVCR2, HCCS, HCFC1, HDAC9, HDHD5, HDLBP, HEATR3, HEBP1, HEXA, HEXB, HIGD2A, HK1, HK3, HLA-DMA, HLA-DMB, HLA-DPA1, HLA-DQA2, HLA-DRA, HLA-DRB1, HLA-DRB5, HM13, HMOX1, HNMT, HOMER3, HOOK3, HPS5, HSD17B10, HSD17B4, HSP90B1, HSPA5, HYOU1, IBTK, ICAM1, IDE, IDH1, IDH3A, IER3, IER5, IER5L, IFFO1, IFI30, IFI44, IFI44L, IFI6, IFITM3, IGF2BP2, IKBKE, IL10RA, IL15, IL18, IMPA2, IMPACT, INPPL1, INSIG1, INSR, IPO5, IPO7, IRF2BP2, IRF5, IRF7, IRF8, ITGB2, ITPRIPL2, JOSD2, KBTBD11, KCNK6, KCNMB1, KCNQ1, KCTD12, KDELR1, KDM1B, KEAP1, KIAA0930, KIF13B, KIF22, KLF10, KLF11, KLF4, KLHL18, KLHL42, KSR1, KYNU, LACTB, LAMTOR2, LAP3, LAPTM4A, LARP1, LATS2, LCORL, LFNG, LGALS1, LGALS2, LGALS3, LGALS9, LHFPL2, LILRA1, LILRA5, LILRA6, LILRB1, LILRB2, LILRB4, LIMD1, LIPA, LMO2, LONP1, LRMDA, LRP1, LRRC25, LRRC41, LRRC58, LRRC59, LRRC8D, LRRK1, LTA4H, LTBR, LY86, LYZ, M6PR, MACROH2A1, MAFB, MAFG, MAN2B1, MAN2C1, MANBA, MAP2K1, MAP3K1, MAPKAPK3, MARCO, MARVELD1, MAT2A, MBNL3, MCEMP1, MCOLN1, MCRIP2, MDH2, MEF2C, MFSD12, MGAT1, MGST1, MGST2, MICAL2, MILR1, MIS18BP1, MLST8, MLXIP, MOB1B, MPDU1, MPEG1, MPND, MROH1, MRPL12, MRPL23, MRPL37, MS4A4A, MS4A6A, MS4A7, MT2A, MTCH2, MTDH, MTHFD2, MTHFR, MTMR11, MTPAP, MVB12A, MYCL, MYO1G, MYOF, NAAA, NACC2, NAGA, NAGK, NAGLU, NAIP, NANS, NAPRT, NARS1, NBPF14, NBPF19, NBPF26, NCEH1, NCKAP1L, NCKAP5L, NCOR2, NCSTN, NDUFS3, NDUFS6, NDUFS7, NDUFV3, NEK4, NEU1, NFKBIE, NIBAN2, NICOL1, NIPSNAP2, NIPSNAP3A, NKIRAS2, NLN, NLRC4, NLRP3, NOAZFP, NOD2, NOTCH2, NOTCH2NLA, NPC2, NRAS, NRG1, NRIP1, NRM, NRROS, NSUN4, NUBP1, NUDT14, NUDT16, NUP133, NUP214, NUP62, NUP93, NUS1, OAF, OAS1, OAS2, OAS3, OLIG1, OPN3, OSCAR, OTULINL, OXA1L, P2RX4, P2RX7, P3H1, P4HB, PABPC1, PABPC4, PACS2, PALLD, PANK3, PARL, PCK2, PDE4A, PDIA4, PDIA6, PDK4, PDP1, PDXK, PEA15, PECAM1, PEPD, PER1, PES1, PFKL, PGAM1, PGLS, PHAF1, PHF19, PHPT1, PID1, PIEZO1, PIGM, PIK3AP1, PILRA, PLA2G7, PLAGL2, PLBD1, PLCB1, PLD3, PLEC, PLEKHB2, PLIN2, PLOD1, PLOD3, PLXDC2, PLXNB2, PLXND1, PNPLA6, POGK, POLD3, POLE4, POLK, POU2F2, PPARA, PPM1L, PPP1R14B, PPP1R9B, PPP2CB, PPT1, PRADC1, PRAM1, PRDX1, PRDX3, PRDX4, PRELID1, PREP, PRKCD, PRKCI, PRNP, PRRG4, PSAP, PSMA4, PSME2, PTDSS1, PTGIR, PTPN9, PUDP, PWWP2B, PYCARD, QSER1, QTRT2, RAB20, RAB34, RASSF4, RBBP8, RBM3, RCAN1, RCBTB2, RCN1, RDX, REEP3, REEP4, RELB, RENBP, REPS1, RETN, RFK, RHOQ, RHOU, RIC1, RILP, RILPL2, RIN1, RIN2, RIPOR1, RNASE2, RNASE6, RNF130, RNF135, RNH1, RNPEP, ROGDI, RPN2, RPS6KA4, RRAS, RRBP1, RREB1, RRP12, RSPH3, RTL8C, RTN1, RUFY3, RXRA, S100A10, S100A4, S100Z, S1PR3, SAC3D1, SAMD4A, SAMHD1, SAP30, SAT2, SCARB2, SCIMP, SCO2, SCPEP1, SCRN1, SEC11A, SEC13, SEC23B, SEC24A, SEC31A, SEC61A1, SECTM1, SELENON, SERPINB6, SERPINB8, SESTD1, SETD7, SGK3, SGMS2, SH2B3, SH3BP2, SH3TC1, SHTN1, SIDT2, SIGLEC10, SIGLEC14, SIGLEC7, SIGLEC9, SIL1, SLC11A2, SLC12A7, SLC15A3, SLC16A6, SLC18B1, SLC1A5, SLC24A4, SLC25A1, SLC25A13, SLC25A20, SLC25A24, SLC25A5, SLC25A6, SLC27A1, SLC27A3, SLC2A6, SLC30A1, SLC31A1, SLC31A2, SLC35A1, SLC35B4, SLC35F6, SLC38A10, SLC39A11, SLC43A3, SLC44A1, SLC46A2, SLC4A2, SLC66A3, SLC7A7, SLC8A1, SLFN11, SLFN12, SLITRK4, SMARCD3, SMC1A, SMCO4, SNAPC2, SNAPC3, SND1, SNF8, SNTB1, SNX17, SNX30, SOAT1, SORT1, SOX4, SPATA6, SPECC1, SPG21, SPI1, SPINT1, SPTLC2, SPTSSA, SRD5A1, SRD5A3, SRGAP2, SRGAP2B, SRGAP2C, SRP72, SSR3, ST14, ST3GAL5, STAB1, STAC3, STARD7, STAT2, STK3, STK32C, STX11, STX12, STXBP2, SULF2, SUMF1, SUSD1, SYK, SYNCRIP, SYNE3, SYNGR2, TAF13, TASL, TBC1D2, TBC1D9, TBXAS1, TCF7L2, TCN2, TENT5A, TEP1, TESC, TET3, TFCP2, TFEC, TGFBI, THBS1, THEMIS2, THG1L, THOC6, TIAM1, TICAM1, TIGAR, TIMM13, TK2, TKT, TLR5, TLR7, TM9SF4, TMED7, TMEM106A, TMEM144, TMEM147, TMEM14C, TMEM150B, TMEM167A, TMEM170B, TMEM176A, TMEM176B, TMEM205, TMEM268, TMOD2, TMPO, TMT1A, TMX1, TNFAIP2, TNFRSF10B, TNFRSF1B, TNFRSF8, TNS3, TOR2A, TOR3A, TOR4A, TP53, TP53I3, TPCN1, TPI1, TPMT, TPP1, TPPP3, TRAF7, TRAK1, TRIM14, TRIM44, TRIM8, TRIO, TRMT1, TRPS1, TSPAN4, TSPO, TTC7A, TTL, TTLL4, TTYH2, TTYH3, TUFM, TXNRD2, TYMP, TYROBP, UAP1L1, UBE2E2, UBP1, UBXN11, UCHL3, UEVLD, ULK2, UNC93B1, UQCRC1, UQCRFS1, VAMP5, VAMP8, VARS1, VCAN, VDAC1, VDR, VIM, VMA21, VPS13C, VPS35L, VPS45, VSTM1, WARS1, WASHC5, WDFY1, WDFY2, WDR11, WDR41, WDR81, XAF1, YEATS2, YPEL2, YWHAG, ZC2HC1A, ZDHHC1, ZDHHC20, ZDHHC7, ZEB2, ZFAND5, ZFHX3, ZMIZ1, ZMYM4, ZNF316, ZNF385A, ZNF703, ZNF710, ZNG1A, ZNG1B, ZSWIM6
Column: 40246_2026_978_MOESM9_ESM.xlsx-Table_S3-Table_S3_Differential_expression_analysis_result_between_OS-high_and_OS-low_cells

Paper: PMC13321444
